Paper: PMC7061201
Source: Rummagene, which extracts columns of genes from supplementary tables. Genes are given as human symbols even where the study used another organism, and not in the table's order.

Column: 00280-2019.nxml--Unnamed_0
Genes (6): ALPL, CLC, CPA3, CXCR2, DNASE1L3, IL1B
